Gene lists read by software from the paper's tables and supplementary files (Rummagene). Names were converted to human gene symbols, whatever the organism studied; row order is not kept.

Genes (27): BAG3, BCL2, BID, BIRC5, CCL2, CDKN1A, CDKN2A, CX3CL1, CXCR4, DLC1, EIF4EBP1, EVA1A, FOS, GABARAPL1, HSPB8, ITGA3, ITGB4, ITPR1, JUN, MYC, NAMPT, NRG2, PPP1R15A, PRKN, RGS19, TP53INP2, TP73
Column: ott-12-3695.nxml--Gene
Caption: ITGA3, and NAMPT were selected for further multivariate Cox regression model by SPSS 24.0 (**Table 2**)  Expression and Cox regression analysis data of the prognosis-related ARGs in bladder cancer by TCGAmean±SDJUNMYCITGA3NAMPTFOSHSPB8CDKN1AITPR1TP53INP2BIRC5PPP1R15ADLC1BAG3GABARAPL1BCL2CDKN2ACCL2PRKNBIDEVA1ACXCR4NRG2TP73RGS19EIF4EBP1CX3CL1ITGB4

Paper: PMC6526186
